Paper: PMC10893525
Gene lists read by software from the paper's tables and supplementary files (Rummagene). Names were converted to human gene symbols, whatever the organism studied; row order is not kept.

Column: molecules-29-00764.nxml-Table_1-Gene
Genes (5): CHST1, CHST2, CHST3, CHST4, CHST7
